Paper: PMC8863262 (part 1 of 3)
Gene lists read by software from the paper's tables and supplementary files (Rummagene). Names were converted to human gene symbols, whatever the organism studied; row order is not kept.

Column: pbio.3001317.s011.xlsx-Sheet1-human_gene
Caption: **S1 Table**  RNAi screen of C. elegans homologs of human genes differentially expressed in invasive cells.List of human genes (first column) that changed their expression with a log2 fold change ≥1 after SOX9 overexpression, TGF-ß stimulation, under hypoxia or during NC cell migration as indicated by a +. The names of the C. elegans orthologs that were screened by RNAi for AC invasion defects are indicated in the sixth and seventh column. Pvl indicates a protruding vulva phenotype at the adult stage, which is characteristic of vulval morphogenesis or AC invasion defects. The frequencies of BM breaching defects or of delayed BM breaching (after the Pn.pxx stage) are indicated. RNAi of genes causing a BM breaching defect are highlighted in green, and the negative control RNAi with the empty vector in red. n refers to the number of animals scored. AC, anchor cell; BM, basement membrane; NC, neural crest.(XLSX)  Click here for additional data file
Genes (65): ACSL3 ACSL4 AEBP1 AKR1B10 ALDOC ARRDC3 ASMTL BMP2 CALR CCND1 CDC6 COL15A1 CRNKL1 CSNK2A1 CTSB CYCS DENND2A DLX1 EXOC4 EXOC7 FAM20C FMNL2 GINS1 GLB1L H2AZ2 IMPA1 IRF2BP1 KCNN4 L1CAM LMNB1 LMO4 LRRFIP2 MCM6 MEF2C MITF MOV10 MSX1 NES NIPBL NR4A2 PIKFYVE PLSCR3 PRDM1 PRKRIP1 RAB12 RORA RUNX2 SENP1 SLC25A25 SLC5A3 SLC5A7 SNX6 SOCS3 SOX13 SOX4 SPAG4 TRIO TUBB2B TUSC3 TYR UAP1 UBE2I WDR54 XBP1 ZFP36L1

Column: pbio.3001317.s017.xlsx-A549-Identifier
Caption: Numerical values to generate the graphs can be found in the S1 Data and **S2 Data**  Results of the RNAseq analysis in A375 and A549 cells.Genes with a >1.5-fold expression change with p < 0.01 and an FDR <0.05 are included. The data for each individual cell line as well as the overlap between the 2 lines are shown. FDR, false discovery rate.(XLSX)  Click here for additional data file
Genes (1966): AADAT ABCA12 ABCB1 ABCC1 ABCC2 ABCC4 ABHD17A ABHD17C ABHD4 ABLIM2 ABRAXAS1 ABTB1 ACADL ACADS ACKR3 ACOT13 ACOT4 ACOX2 ACRBP ACSS1 ACTA2 ACVR2B ACYP2 ADAM10 ADAM12 ADAM17 ADAM19 ADAMTS10 ADAMTS12 ADAMTS15 ADAMTS16 ADAMTS9 ADAMTSL4 ADAMTSL5 ADAP2 ADCY1 ADGRA2 ADGRE2 ADGRF3 ADGRG1 ADGRL1 ADI1 ADO ADPRH ADRA1B ADSS2 AFF1 AGBL2 AGMAT AGPAT4 AGR2 AGT AHNAK2 AK5 AK7 AK9 AKAP12 AKAP13 AKAP19 AKNAD1 AKR1C1 AKT1S1 AKT3 ALAS1 ALDH1A3 ALDH3A1 ALDH4A1 ALDH5A1 ALG14 ALKBH6 ALPK2 AMACR AMBP AMER1 AMN1 ANG ANGPTL4 ANK3 ANKRD1 ANKRD22 ANKRD52 ANKRD6 ANKRD61 ANO1 ANO10 ANPEP ANXA10 ANXA13 AOC3 AP3S1 APBA2 APBB1IP APH1B APOC1 APOE APOL1 APOL3 AQP11 AQP3 ARB2A ARC ARHGAP19 ARHGAP21 ARHGAP31 ARHGAP33 ARHGAP39 ARHGAP44 ARHGAP8 ARHGDIB ARHGEF5 ARID5A ARID5B ARL15 ARL6IP1 ARMC10 ARMC12 ARMH1 ARNT2 ARSD ARSI ASB13 ASB4 ASCC2 ASF1A ASPNAT ASTN2 ATAD3A ATF5 ATOH8 ATP1A3 ATP6V0C ATP6V1G2 ATP8B1 ATP9A ATP9B ATXN1 ATXN3 ATXN7L3B AURKA AURKB AVIL AVL9 AXL B3GALT4 B3GALT5 B3GNT3 BAAT BACH1 BACH2 BAIAP3 BAK1 BARX1 BAZ2B BBS10 BBS12 BCAR1 BCAT1 BCCIP BCL2A1 BCL2L11 BCL2L15 BCL9 BCL9L BCO2 BCR BDKRB1 BDKRB2 BEAN1 BEND6 BICC1 BIRC3 BLTP1 BMF BMP6 BMP7 BMPR1B BNIP3L BOP1 BPNT1 BRAF BRI3BP BRWD3 BSCL2 BTD BTF3L4 BTN3A2 BTNL9 BUB3 BZW1 C10orf143 C11orf71 C11orf86 C11orf91 C12orf76 C17orf113 C19orf73 C1QL1 C1QL4 C1QTNF6 C1R C1RL C1orf116 C1orf159 C20orf204 C2CD2 C2orf81 C5AR1 C6orf120 C6orf141 C6orf52 C8G C8orf58 CA11 CA12 CA13 CA2 CA8 CACNA1A CACNA2D2 CACNG7 CACTIN CADM1 CADM2 CALCOCO1 CAMK1D CAMK2N1 CAP2 CAPG CAPN10 CAPN5 CAPS CARF CARMIL3 CASD1 CASP1 CASTOR1 CASTOR2 CATSPERG CATSPERZ CAVIN3 CBLB CBR1 CBX7 CCDC136 CCDC146 CCDC15 CCDC167 CCDC180 CCDC198 CCDC28A CCDC3 CCDC69 CCDC78 CCDC80 CCDC86 CCDC87 CCDC88B CCDC88C CCK CCL26 CCN1 CCN2 CCN3 CCN5 CCNB1 CCNF CCNO CD320 CD40 CD82 CD83 CDC123 CDC14B CDC25A CDC34 CDC42BPG CDC50B CDCP1 CDH16 CDH2 CDH6 CDIP1 CDIPT CDK16 CDK19 CDK6 CDKL1 CDKL5 CDKN1A CDKN1B CDON CDS2 CEBPD CECR2 CELF6 CEND1 CEP295NL CERS1 CERS4 CES1 CFAP43 CFAP46 CFAP74 CFAP97 CFAP97D1 CFB CGN CHCHD1 CHDH CHGA CHID1 CHMP1B CHRNA10 CHRNA3 CHRNB4 CHST12 CHST6 CIB1 CIDEC CIMAP3 CIMIP2C CITED2 CKB CKMT1A CKMT1B CLCN5 CLDN2 CLGN CLIC4 CLIP2 CLIP3 CLIP4 CLN6 CLPB CLPP CLSTN2 CLU CLUH CLVS1 CLYBL CMPK2 CNN1 CNN2 CNOT12 CNOT3 CNTN1 CNTNAP2 CNTRL COL11A1 COL12A1 COL15A1 COL18A1 COL1A1 COL20A1 COL4A1 COL4A2 COL4A3 COL4A4 COL5A1 COL5A2 COLQ COMTD1 COPG2 COPZ2 COQ8A COX15 COX20 COX6A1 COXFA4L3 CPA4 CPEB2 CPEB4 CPNE1 CPNE2 CPNE3 CPQ CPS1 CPTP CPZ CRABP1 CRACR2A CRACR2B CREB5 CREBRF CRISPLD1 CRLF1 CRY2 CRYAB CRYBG1 CRYBG2 CSDC2 CSF1 CSF2 CTCF CTDSP2 CTIF CTNNA2 CTNNBIP1 CTSC CTSO CTTNBP2NL CTU2 CUL4B CXADR CXCL1 CXCL2 CXCL3 CXCL5 CXCL8 CXXC1 CXXC4 CXXC5 CYB561 CYB5R2 CYP1B1 CYP26B1 CYP27B1 CYP46A1 CYP4V2 CYP7B1 CYS1 CYTH4 CYTIP DAAM1 DAGLA DAPK1 DAW1 DAZAP1 DBF4B DBNDD1 DCLK1 DCP2 DCST2 DDAH2 DDIT4L DDR1 DDX3Y DDX56 DEFB1 DENND1B DENND2A DENND2D DENND4B DENND5B DENND6A DEPDC1B DEPDC7 DERA DEXI DFFB DGAT1 DGCR2 DGKI DGKZ DHRS2 DHX37 DICER1 DIO2 DIPK1A DIPK1B DIXDC1 DKK3 DLG4 DMAC2 DMKN DNAH1 DNAH17 DNAH5 DNAJB5 DNAJC1 DNAJC10 DNAJC12 DNAJC18 DNAJC27 DNAJC5 DNAJC7 DNM3 DNMT3B DOC2A DOCK11 DOCK2 DOCK3 DOHH DOK7 DPCD DPP3 DPP9 DSC2 DST DTX4 DUS3L DUSP10 DUSP5 DUSP7 DUSP9 DVL1 DYNLT3 DYSF EBF1 EBI3 ECHDC2 ECSIT EDIL3 EDN1 EDN2 EDNRA EFNA1 EFNB3 EHD3 EIF1AX EIF1AY EIF2A EIF2B4 EIF3C EIF4B EIF4EBP2 ELF2 ELMO3 EMC6 EMC8 EME2 EMILIN2 EMILIN3 ENDOG ENO2 ENO3 ENO4 ENTR1 EPB41L4A EPG5 EPHA10 EPHB3 EPHB6 EPM2A EPOP EPPK1 EPS8L1 EPS8L3 ERBB3 EREG ERFE ERRFI1 ERV3-1 ERVMER34-1 ESRRA ESYT3 ETS1 ETV7 EVC EVI2B EVI5 EVI5L EVPL EXOC3L4 EXOSC4 F2 F2RL2 F8 FA2H FABP6 FAM110B FAM131B FAM131C FAM149B1 FAM174A FAM174B FAM174C FAM222A FAM222B FAM227B FAM228B FAM3C FAM43A FAM47E FANCC FARS2 FASN FAT3 FAT4 FBLIM1 FBLN2 FBLN5 FBLN7 FBXL16 FBXL20 FBXO10 FBXO15 FBXO2 FBXO27 FBXO28 FBXO6 FDX2 FDXR FEM1A FER1L6 FERMT1 FERMT2 FERRY3 FETUB FGB FGD3 FGF1 FGF2 FGFR3 FGG FGGY FHIP2A FIGN FKRP FLRT3 FLT3LG FLT4 FN1 FNDC3A FNIP1 FNIP2 FOSL1 FOXA3 FOXD3 FOXJ1 FOXO3 FRAS1 FRAT2 FRK FRRS1 FRS2 FRY FSD1 FSTL1 FSTL4 FUOM FXYD2 FXYD6 FXYD6-FXYD2 FXYD7 FYN FZD4 FZD9 G0S2 GABARAPL1 GABRD GADD45GIP1 GAL GALNT13 GALNT4 GALNT6 GATA2 GBP1 GBP2 GBX2 GCC2 GCDH GCH1 GCHFR GCNT2 GCNT4 GDF1 GDF15 GDF6 GDF9 GEM GFRA1 GJA3 GJB3 GKN2 GLB1L2 GLI1 GLI3 GLIPR1 GLIPR2 GLIS2 GLIS3 GLP2R GLUL GLYCTK GNA13 GNB2 GNG11 GNG4 GNPNAT1 GNS GP1BB GPATCH4 GPC6 GPNMB GPR132 GPR137B GPR156 GPR162 GPR27 GPR3 GPS1 GRAMD1C GRAMD2B GRB7 GREM1 GREM2 GRHL1 GRHL3 GRIK2 GRIN2D GRIP2 GRK3 GRN GTSE1 GUCY1A2 GUCY1B1 GUF1 GXYLT1 GYS1 H2AC25 H2BC21 H3C10 H6PD HABP2 HABP4 HACD2 HACD4 HAS2 HAS3 HBP1 HBS1L HCFC1R1 HDAC4 HDAC6 HEG1 HELZ2 HERC5 HES2 HES6 HEYL HGH1 HHAT HHIP HIF1AN HIPK3 HK2 HMBOX1 HMGA1 HMGB2 HMGCLL1 HMGN5 HMSD HNRNPH2 HNRNPUL1 HOMER2 HOMER3 HOOK1 HOXA9 HPCAL1 HPD HPGD HRH2 HS3ST1 HSD11B2 HSD3B7 HSP90AA1 HSPA12A HSPA13 HSPA4L HSPA6 HSPG2 HTRA1 HYI ICAM3 ICOSLG ID2 ID4 IDS IER3 IER5 IER5L IFIT1 IFIT2 IFNE IFNLR1 IFRD2 IFT52 IGF1R IGF2 IGF2BP3 IGFBP3 IGFBP7 IGFN1 IGSF10 IGSF11 IGSF9 IKZF2 IKZF4 IL11 IL15 IL17RB IL17RD IL1R1 IL1RAP IL4R INA INCA1 INCENP ING4 INS-IGF2 INSIG1 IPO9 IQCJ-SCHIP1 IQGAP2 IRAK1 IRAK1BP1 IRAK3 IRF5 IRS2 ISG20 ISM1 ISM2 ITGA1 ITGA11 ITGA2B ITGA4 ITGAX ITGB7 ITIH2 ITIH4 ITPRIPL2 IVNS1ABP JADE1 JADE2 JAG2 JARID2 JCAD JMJD4 JMJD8 JPH2 KAZN KCNB1 KCNE3 KCNE4 KCNF1 KCNG3 KCNH4 KCNIP3 KCNJ12 KCNJ16 KCNJ2 KCNJ6 KCNK3 KCNK5 KCTD12 KCTD13 KCTD14 KCTD21 KDELR3 KEAP1 KHDRBS3 KHNYN KIAA0040 KIAA1958 KIF1C KIF21B KIF26A KIF2C KIF5C KIF9 KIRREL2 KLB KLC4 KLF2 KLF3 KLF7 KLHDC1 KLHDC3 KLHDC4 KLHDC8A KLHL11 KLHL13 KLHL15 KLHL18 KLHL2 KLHL24 KLHL3 KLHL4 KLHL8 KLRC2 KLRG2 KMT2B KMT2C KMT2E KPNA2 KPNA5 KRABD2 KRT15 KRT6A KRT80 KSR2 LACC1 LAMC3 LANCL1 LAPTM4A LARGE2 LBH LENG9 LEPR LGI4 LGSN LHX1 LHX6 LHX8 LIMA1 LIMCH1 LIN28B LIN7A LINGO1 LIPC LIPE LIPH LMBR1 LMLN LMNB1 LMO2 LMO4 LMX1B LNPEP LONP1 LPAR3 LPAR5 LPP LRP1 LRP3 LRR1 LRRC32 LRRC37A3 LRRC49 LRRC59 LRRK2 LRRN2 LRWD1 LSAMP LSR LYRM9 MALL MAML2 MAML3 MANBA MANEAL MANSC1 MAP2 MAP2K3 MAP3K1 MAP3K12 MAP3K14 MAP4K2 MAP6 MAPK10 MAPKAPK2 MAPRE3 MARCHF10 MARCKS MATN2 MATN3 MCAM MCAT MCF2L MCFD2 MCIDAS MCM7 MCRIP2 MCTP1 MDGA1 MDM2 MED12L MED13L MED24 MEGF8 MEGF9 MEIOC MEN1 METTL1 MFSD2A MGAT3 MIA MILR1 MIMS2 MINAR1 MINDY1 MINDY2 MKNK2 MLEC MLLT10 MLLT3 MLST8 MLX MLXIP MMAA MMP10 MMP24OS MN1 MNMIP1 MNS1 MNX1 MOB3C MOK MON1A MON1B MOSMO MPDU1 MPP1 MPRIP MPV17L MPZ MPZL2 MRC2 MRM1 MROH8 MRPL19 MRPL20 MRPL28 MRPL38 MRPL41 MRPL58 MRPS12 MRPS34 MRPS35 MRTFA MSC MSRB3 MST1 MST1R MT1A MT1F MT1X MT2A MTF2 MTHFD1L MTHFD2 MTIF2 MTRF1L MTSS1 MTURN MTUS1 MTX1 MUC20 MUC3A MVB12A MVD MYCL MYEOV MYL6 MYL9 MYLK2 MYO15B MYO1F MYO9A MYOCD MYOM1 MYORG MYPN MYT1 N4BP3 NAALADL2 NAB2 NACAD NAP1L1 NAP1L5 NAPRT NBEA NBEAL2 NCALD NCEH1 NCK2 NCKAP5L NCLN NCS1 NDUFAF6 NDUFAF8 NDUFS7 NDUFV1 NEB NEBL NECTIN4 NEDD4 NEK7 NEMP1 NEU3 NEURL1B NFASC NFATC1 NFATC2 NFIB NFKB2 NFKBIB NFKBIE NGF NHLRC3 NHSL1 NIBAN1 NID2 NIPAL1 NIPAL2 NIPAL4 NKAIN1 NKAIN4 NKD2 NKPD1 NKX1-2 NLE1 NLRP1 NLRX1 NMB NMNAT2 NMRK1 NMU NOC2L NOC4L NOL12 NOP16 NOS2 NOTCH3 NOTCH4 NOVA1 NOXA1 NPB NPL NPTX1 NPY4R NR0B1 NR1D2 NR1H4 NR2C2 NR2F2 NR4A2 NR5A2 NRAS NREP NRG4 NRIP3 NRXN3 NT5DC2 NT5M NTN5 NTRK3 NTSR1 NUDT17 NUDT19 NUP35 NXN NXPH4 NYNRIN OAF OAZ1 ODC1 OGA OGDHL OGFRL1 OLFML2A OLFML3 OLR1 OPHN1 OPLAH OPN3 ORAI3 OSGEPL1 OTUB1 OTUB2 OTUD6B OTULINL OXNAD1 P2RX5 P2RY1 P2RY2 P3H2 P3R3URF-PIK3R3 PABIR2 PABIR3 PACSIN3 PADI1 PAIP2 PAK1IP1 PALD1 PALLD PALM3 PAM PAN2 PANK4 PANX2 PAPPA PAQR6 PAQR8 PAQR9 PARD3 PARP10 PAX2 PBXIP1 PCBP3 PCDH10 PCDHB6 PCDHB8 PCMTD1 PCNX3 PCSK5 PCYOX1L PDCD1LG2 PDE12 PDE2A PDE3A PDE7A PDE7B PDE8B PDE9A PDGFA PDGFB PDGFD PDGFRL PDK4 PDP1 PEDS1 PEG10 PER1 PES1 PEX16 PFN4 PGAP3 PGAP6 PGBD5 PGF PGM2L1 PGRMC2 PHC1 PHC2 PHETA1 PHKA1 PHLDA2 PHLDA3 PHLDB3 PIANP PIERCE1 PIERCE2 PIF1 PIGC PIK3AP1 PIK3CD PIK3IP1 PIK3R2 PIK3R3 PIKFYVE PIM1 PIM2 PIM3 PIP5KL1 PIR PITPNM2 PKD2 PKDCC PKN3 PKP3 PLA2G6 PLAGL2 PLAT PLBD1 PLBD2 PLCE1 PLCH1 PLD6 PLEKHA8 PLEKHF1 PLEKHO2 PLIN2 PLK1 PLK3 PLLP PLPP1 PLPP3 PLPP6 PLS1 PLSCR3 PLSCR4 PLXNA2 PLXNB2 PLXNB3 PLXNC1 PM20D2 PMF1 PMF1-BGLAP PNPLA8 PNRC2 POC1B-GALNT4 PODXL POFUT3 POLA2 POLE2 POLH POLR1F POLR2D POLR2I POLR3G POP1 PORCN POU2F1 POU4F1 PPAN PPAN-P2RY11 PPARA PPARGC1A PPFIA4 PPIC PPL PPM1E PPM1H PPP1CA PPP1R14B PPP1R16A PPP1R18 PPP1R1C PPP1R21 PPP1R3B PPP2R3B PPP3CB PPP4C PRADC1 PRAF2 PRDM11 PRDM13 PRDM6 PREB PRICKLE2 PRIMA1 PRKAA2 PRKAG1 PRKCA PRKCD PRKCH PROCA1 PRODH2 PROS1 PRR11 PRR22 PRRT2 PRSS23 PRSS35 PSAT1 PSG4 PSORS1C1 PTCH1 PTDSS2 PTGES2 PTGS1 PTK2 PTK2B PTK6 PTP4A1 PTPN14 PTPN21 PTPRD PTPRH PTPRJ PTPRK PTPRN PTPRN2 PUDP PUS1 PWWP2B PXN QTMAN R3HDM2 R3HDML RAB20 RAB2B RAB31 RAB39B RAB8B RABGAP1 RABL6 RADIL RAET1G RALGAPA1 RALGPS1 RAP2A RAPGEF3 RAPGEF5 RASA2 RASAL1 RASGEF1A RASGEF1C RASGRF2 RASGRP1 RASSF2 RASSF5 RASSF6 RBFOX2 RBM20 RBM38 RBM47 RBMS3 RBP1 RBP7 RDH13 RECK RELB REPS2 REV3L RFC3 RFK RGL1 RGMA RGS16 RGS17 RGS19 RGS2 RHCG RHEBL1 RHOA RHOB RHOBTB1 RHOF RHOT2 RICTOR RILP RILPL2 RIMBP3 RIMKLA RIN1 RIPPLY3 RMI2 RMND5A RNASE4 RND3 RNF125 RNF182 RNF19A RNF212 RNF213 RNF38 RNF5 RNPEPL1 ROCK2 ROR1 RPA2 RPF2 RPP25 RPS6KA5 RPTOR RPUSD1 RPUSD2 RREB1 RRP15 RRP7A RRP9 RRS1 RSF1 RTEL1 RTKN2 RUMY2 RUMY3 RUNDC3A RUVBL2 RYR1 S100A5 SAC3D1 SACK1D SALL2 SALL4 SAMD11 SAMD14 SAMD5 SAMTOR SAPCD2 SARM1 SAT1 SAXO4 SBNO2 SCAF1 SCARA5 SCD SCEL SCG5 SCHIP1 SCML1 SCN2A SCN3B SCPEP1 SDC4 SDF2L1 SEC13 SECISBP2 SELENOO SELENOW SEMA3C SEMA3E SEMA3G SEMA7A SENP8 SERPINB6 SERPINE1 SERPINF1 SERPINH1 SERPINI1 SERTAD1 SERTAD4 SESN3 SESTD1 SFN SFRP5 SFT2D2 SGCA SGK1 SGMS2 SGPL1 SGSM1 SGSM3 SGTB SH2D2A SH2D3A SH2D5 SH3BP4 SH3BP5 SH3TC1 SHANK2 SHQ1 SHROOM1 SHROOM2 SIAE SIAH1 SIDT1 SIDT2 SIGIRR SIN3A SIRT7 SKAP2 SKIDA1 SLC10A4 SLC10A5 SLC16A12 SLC16A14 SLC16A9 SLC18B1 SLC1A4 SLC22A23 SLC22A3 SLC23A1 SLC25A10 SLC25A15 SLC25A19 SLC25A22 SLC25A32 SLC25A33 SLC25A45 SLC27A1 SLC27A5 SLC29A3 SLC29A4 SLC2A12 SLC2A3 SLC2A4RG SLC30A1 SLC30A3 SLC35G2 SLC37A3 SLC38A9 SLC39A8 SLC3A2 SLC40A1 SLC41A3 SLC44A1 SLC44A2 SLC45A1 SLC45A3 SLC46A3 SLC4A3 SLC4A5 SLC4A8 SLC52A1 SLC52A3 SLC68A1 SLC6A17 SLC6A6 SLC6A8 SLC7A5 SLC7A7 SLC7A8 SLC8B1 SLC9A2 SLC9A6 SLCO2B1 SLCO4A1 SLCO5A1 SLFN5 SLITRK5 SMAGP SMIM14 SMOC1 SMPD1 SMPDL3B SMTN SMURF1 SNAI1 SNAI2 SNAPC4 SNCA SNED1 SNN SNX10 SNX29 SNX4 SOCS4 SORCS2 SORT1 SOX4 SP140L SP4 SP6 SPACA9 SPANXB1 SPARC SPATA12 SPATA17 SPDEF SPHK1 SPMIP1 SPOCK3 SPON2 SPRY4 SREBF1 SRGAP1 SRPK3 SRPX SRPX2 SRR SRSF9 SSC5D SSH1 SSRP1 ST3GAL3 ST6GAL2 ST6GALNAC1 STAG1 STAM STARD8 STAT5A STC1 STEAP1 STEAP1B STEAP2 STK17A STK33 STK38L STMN3 STMN4 STON1 STON1-GTF2A1L STON2 STS STX1B STXBP5 STYK1 SUFU SUN2 SUPT3H SURF2 SUSD2 SUSD4 SUV39H1 SVBP SVEP1 SWT1 SYAP1 SYCE2 SYK SYNDIG1 SYNE1 SYNE2 SYNE4 SYNGR3 SYT11 SYT12 SYT15B SYT7 SYTL3 SYTL5 TADA2A TAGLN TARBP2 TARS2 TARS3 TBC1D24 TBC1D30 TBC1D5 TBC1D8 TBC1D9 TBCK TBKBP1 TBL3 TBX2 TCEA2 TCEANC TCF21 TCF4 TCF7 TCHH TCIM TCP11L2 TDRD5 TEF TENM2 TENM3 TENM4 TERT TESK2 TESMIN TET1 TEX15 TFCP2L1 TFPI2 TGFA TGFB1 TGFB1I1 TGFB2 TGFB3 TGFBI TGFBR1 TGFBR2 TGM2 THBS1 THNSL1 THSD1 THY1 TICAM1 TIMM21 TIMP2 TIPE3 TJP2 TLE4 TLR10 TM4SF19 TMC5 TMC7 TMCC3 TMED8 TMEFF2 TMEM102 TMEM115 TMEM130 TMEM135 TMEM145 TMEM150A TMEM150C TMEM151A TMEM160 TMEM169 TMEM171 TMEM178A TMEM184A TMEM185A TMEM187 TMEM201 TMEM221 TMEM225B TMEM255A TMEM26 TMEM38A TMEM38B TMEM51 TMEM54 TMEM59L TMEM70 TMEM86A TMEM87A TMEM87B TMEM8B TMEM94 TMOD2 TMOD3 TMT1B TMTC2 TNC TNFAIP2 TNFAIP3 TNFAIP6 TNFRSF13C TNFRSF1B TNFRSF9 TNFSF15 TNK1 TNNC1 TNRC6A TNS1 TNS3 TNS4 TNXB TOB1 TOX TOX2 TP53 TP53INP1 TPM1 TPP1 TPPP3 TPRA1 TRAF4 TRAF7 TRAM1 TRAP1 TRIB1 TRIB3 TRIM14 TRIM2 TRIM27 TRIM31 TRIM47 TRIM66 TRIO TRIP6 TRMT1 TRMT6 TRMT61A TRMU TRPM4 TRPM6 TRPV3 TRUB2 TSC1 TSGA13 TSHZ3 TSPAN12 TSPAN13 TSPAN2 TSPYL4 TSPYL5 TSR1 TSR2 TTBK1 TTBK2 TTC38 TTC39B TTLL12 TTYH2 TTYH3 TUBA1A TUBA1C TUBAL3 TUBB2A TUBB3 TUBB4B TUBB6 TXNIP TYK2 UBASH3B UBE2D2 UBE2S UBIAD1 UBL3 UBTD1 UBXN11 UFC1 UGCG UGT2B11 ULBP2 UNC5B UPK2 UPP1 UQCC3 USF3 USP18 USP2 USP38 USP9X UTRN VASH2 VAV1 VAV2 VCAN VCL VDR VGF VMA22 VPS18 VPS37B VPS51 VSTM2L VTN WAS WASHC3 WDR19 WDR70 WDR90 WDR97 WEE1 WIPF1 WIPF3 WIPI1 WNT10B WNT3 WNT7B WT1 WWC3 XK XKR5 XRN1 YAP1 YPEL1 YPEL2 ZBED1 ZBED3 ZBED4 ZBED8 ZBTB18 ZBTB26 ZBTB37 ZBTB4 ZBTB44 ZBTB6 ZC3H10 ZC3H6 ZC3HAV1L ZCCHC17 ZCCHC2 ZDHHC23 ZFHX3 ZFP1 ZFP57 ZFP62 ZFP82 ZFYVE21 ZFYVE26 ZFYVE9 ZMAT1 ZMYND12 ZNF101 ZNF114 ZNF121 ZNF155 ZNF229 ZNF239 ZNF251 ZNF267 ZNF274 ZNF296 ZNF317 ZNF331 ZNF33B ZNF362 ZNF365 ZNF367 ZNF385A ZNF395 ZNF430 ZNF485 ZNF517 ZNF529 ZNF544 ZNF573 ZNF585A ZNF585B ZNF593 ZNF596 ZNF598 ZNF608 ZNF652 ZNF71 ZNF710 ZNF714 ZNF721 ZNF76 ZNF772 ZNF786 ZNF79 ZNF827 ZNF841 ZNF883 ZSCAN30

Column: pbio.3001317.s017.xlsx-A549-gene_name
Genes (1967): AADAT ABCA12 ABCB1 ABCC1 ABCC2 ABCC4 ABHD17A ABHD17C ABHD4 ABLIM2 ABRAXAS1 ABTB1 ACADL ACADS ACKR3 ACOT13 ACOT4 ACOX2 ACRBP ACSS1 ACTA2 ACVR2B ACYP2 ADAM10 ADAM12 ADAM17 ADAM19 ADAMTS10 ADAMTS12 ADAMTS15 ADAMTS16 ADAMTS9 ADAMTSL4 ADAMTSL5 ADAP2 ADCY1 ADGRA2 ADGRE2 ADGRF3 ADGRG1 ADGRL1 ADI1 ADO ADPRH ADRA1B ADSS2 AFF1 AGBL2 AGMAT AGPAT4 AGR2 AGT AHNAK2 AK5 AK7 AK9 AKAP12 AKAP13 AKAP19 AKNAD1 AKR1C1 AKT1S1 AKT3 ALAS1 ALDH1A3 ALDH3A1 ALDH4A1 ALDH5A1 ALG14 ALKBH6 ALPK2 AMACR AMBP AMER1 AMN1 ANG ANGPTL4 ANK3 ANKRD1 ANKRD22 ANKRD52 ANKRD6 ANKRD61 ANO1 ANO10 ANPEP ANXA10 ANXA13 AOC3 AP3S1 APBA2 APBB1IP APH1B APOC1 APOE APOL1 APOL3 AQP11 AQP3 ARB2A ARC ARHGAP19 ARHGAP21 ARHGAP31 ARHGAP33 ARHGAP39 ARHGAP42 ARHGAP44 ARHGAP8 ARHGDIB ARHGEF5 ARID5A ARID5B ARL15 ARL6IP1 ARMC10 ARMC12 ARMH1 ARNT2 ARSD ARSI ASB13 ASB4 ASCC2 ASF1A ASPNAT ASTN2 ATAD3A ATF5 ATOH8 ATP1A3 ATP6V0C ATP6V1G2 ATP8B1 ATP9A ATP9B ATXN1 ATXN3 ATXN7L3B AURKA AURKB AVIL AVL9 AXL B3GALT4 B3GALT5 B3GNT3 BAAT BACH1 BACH2 BAIAP3 BAK1 BARX1 BAZ2B BBS10 BBS12 BCAR1 BCAT1 BCCIP BCL2A1 BCL2L11 BCL2L15 BCL9 BCL9L BCO2 BCR BDKRB1 BDKRB2 BEAN1 BEND6 BICC1 BIRC3 BLTP1 BMF BMP6 BMP7 BMPR1B BNIP3L BOP1 BPNT1 BRAF BRI3BP BRWD3 BSCL2 BTD BTF3L4 BTN3A2 BTNL9 BUB3 BZW1 C10orf143 C11orf71 C11orf86 C11orf91 C12orf76 C17orf113 C19orf73 C1QL1 C1QL4 C1QTNF6 C1R C1RL C1orf116 C1orf159 C20orf204 C2CD2 C2orf81 C5AR1 C6orf120 C6orf141 C6orf52 C8G C8orf58 CA11 CA12 CA13 CA2 CA8 CACNA1A CACNA2D2 CACNG7 CACTIN CADM1 CADM2 CALCOCO1 CAMK1D CAMK2N1 CAP2 CAPG CAPN10 CAPN5 CAPS CARF CARMIL3 CASD1 CASP1 CASTOR1 CASTOR2 CATSPERG CATSPERZ CAVIN3 CBLB CBR1 CBX7 CCDC136 CCDC146 CCDC15 CCDC167 CCDC180 CCDC198 CCDC28A CCDC3 CCDC69 CCDC78 CCDC80 CCDC86 CCDC87 CCDC88B CCDC88C CCK CCL26 CCN1 CCN2 CCN5 CCNB1 CCNF CCNO CD320 CD40 CD82 CD83 CDC123 CDC14B CDC25A CDC34 CDC42BPG CDC50B CDCP1 CDH16 CDH2 CDH6 CDIP1 CDIPT CDK16 CDK19 CDK6 CDKL1 CDKL5 CDKN1A CDKN1B CDON CDS2 CEBPD CECR2 CELF6 CEND1 CEP295NL CERS1 CERS4 CES1 CFAP43 CFAP46 CFAP74 CFAP97 CFAP97D1 CFB CGN CHCHD1 CHDH CHGA CHID1 CHMP1B CHRNA10 CHRNA3 CHRNB4 CHST12 CHST6 CIB1 CIDEC CIMAP3 CIMIP2C CITED2 CKB CKMT1A CKMT1B CLCN5 CLDN2 CLGN CLIC4 CLIP2 CLIP3 CLIP4 CLN6 CLPB CLPP CLSTN2 CLU CLUH CLVS1 CLYBL CMPK2 CNN1 CNN2 CNOT12 CNOT3 CNTN1 CNTNAP2 CNTRL COL11A1 COL12A1 COL15A1 COL18A1 COL1A1 COL20A1 COL4A1 COL4A2 COL4A3 COL4A4 COL5A1 COL5A2 COLQ COMTD1 COPG2 COPZ2 COQ8A COX15 COX20 COX6A1 COXFA4L3 CPA4 CPEB2 CPEB4 CPNE1 CPNE2 CPNE3 CPQ CPS1 CPTP CPZ CRABP1 CRACR2A CRACR2B CREB5 CREBRF CRISPLD1 CRLF1 CRY2 CRYAB CRYBG1 CRYBG2 CSDC2 CSF1 CSF2 CTCF CTDSP2 CTIF CTNNA2 CTNNBIP1 CTSC CTSO CTTNBP2NL CTU2 CUL4B CXADR CXCL1 CXCL2 CXCL3 CXCL5 CXCL8 CXXC1 CXXC4 CXXC5 CYB561 CYB5R2 CYP1B1 CYP26B1 CYP27B1 CYP46A1 CYP4V2 CYP7B1 CYS1 CYTH4 CYTIP DAAM1 DAGLA DAPK1 DAW1 DAZAP1 DBF4B DBNDD1 DCLK1 DCP2 DCST2 DDAH2 DDIT4L DDR1 DDX3Y DDX56 DEFB1 DENND1B DENND2A DENND2D DENND4B DENND5B DENND6A DEPDC1B DEPDC7 DERA DEXI DFFB DGAT1 DGCR2 DGKI DGKZ DHRS2 DHX37 DICER1 DIO2 DIPK1A DIPK1B DIXDC1 DKK3 DLG4 DMAC2 DMKN DNAH1 DNAH17 DNAH5 DNAJB5 DNAJC1 DNAJC10 DNAJC12 DNAJC18 DNAJC27 DNAJC5 DNAJC7 DNM3 DNMT3B DOC2A DOCK11 DOCK2 DOCK3 DOHH DOK7 DPCD DPP3 DPP9 DSC2 DST DTX4 DUS3L DUSP10 DUSP5 DUSP7 DUSP9 DVL1 DYNLT3 DYSF EBF1 EBI3 ECHDC2 ECSIT EDIL3 EDN1 EDN2 EDNRA EFNA1 EFNB3 EHD3 EIF1AX EIF1AY EIF2A EIF2B4 EIF3C EIF4B EIF4EBP2 ELF2 ELMO3 EMC6 EMC8 EME2 EMILIN2 EMILIN3 ENDOG ENO2 ENO3 ENO4 ENTR1 EPB41L4A EPG5 EPHA10 EPHB3 EPHB6 EPM2A EPOP EPPK1 EPS8L1 EPS8L3 ERBB3 EREG ERFE ERRFI1 ERV3-1 ERVMER34-1 ESRRA ESYT3 ETS1 ETV7 EVC EVI2B EVI5 EVI5L EVPL EXOC3L4 EXOSC4 F2 F2RL2 F8 FA2H FABP6 FAM110B FAM131B FAM131C FAM149B1 FAM174A FAM174B FAM174C FAM222A FAM222B FAM227B FAM228B FAM3C FAM43A FAM47E FANCC FARS2 FASN FAT3 FAT4 FBLIM1 FBLN2 FBLN5 FBLN7 FBXL16 FBXL20 FBXO10 FBXO15 FBXO2 FBXO27 FBXO28 FBXO6 FDX2 FDXR FEM1A FER1L6 FERMT1 FERMT2 FERRY3 FETUB FGB FGD3 FGF1 FGF2 FGFR3 FGG FGGY FHIP2A FIGN FKRP FLRT3 FLT3LG FLT4 FN1 FNDC3A FNIP1 FNIP2 FOSL1 FOXA3 FOXD3 FOXJ1 FOXO3 FRAS1 FRAT2 FRK FRRS1 FRS2 FRY FSD1 FSTL1 FSTL4 FUOM FXYD2 FXYD6 FXYD6-FXYD2 FXYD7 FYN FZD4 FZD9 G0S2 GABARAPL1 GABRD GADD45GIP1 GAL GALNT13 GALNT4 GALNT6 GATA2 GBP1 GBP2 GBX2 GCC2 GCDH GCH1 GCHFR GCNT2 GCNT4 GDF1 GDF15 GDF6 GDF9 GEM GFRA1 GJA3 GJB3 GKN2 GLB1L2 GLI1 GLI3 GLIPR1 GLIPR2 GLIS2 GLIS3 GLP2R GLUL GLYCTK GNA13 GNB2 GNG11 GNG4 GNPNAT1 GNS GP1BB GPATCH4 GPC6 GPNMB GPR132 GPR137B GPR156 GPR162 GPR27 GPR3 GPS1 GRAMD1C GRAMD2B GRB7 GREM1 GREM2 GRHL1 GRHL3 GRIK2 GRIN2D GRIP2 GRK3 GRN GTSE1 GUCY1A2 GUCY1B1 GUF1 GXYLT1 GYS1 H2AC25 H2BC21 H3C10 H6PD HABP2 HABP4 HACD2 HACD4 HAS2 HAS3 HBP1 HBS1L HCFC1R1 HDAC4 HDAC6 HEG1 HELZ2 HERC5 HES2 HES6 HEYL HGH1 HHAT HHIP HIF1AN HIPK3 HK2 HMBOX1 HMGA1 HMGB2 HMGCLL1 HMGN5 HMSD HNRNPH2 HNRNPUL1 HOMER2 HOMER3 HOMEZ HOOK1 HOXA9 HPCAL1 HPD HPGD HRH2 HS3ST1 HSD11B2 HSD3B7 HSP90AA1 HSPA12A HSPA13 HSPA4L HSPA6 HSPG2 HTRA1 HYI ICAM3 ICOSLG ID2 ID4 IDS IER3 IER5 IER5L IFIT1 IFIT2 IFNE IFNLR1 IFRD2 IFT52 IGF1R IGF2 IGF2BP3 IGFBP3 IGFBP7 IGFN1 IGSF10 IGSF11 IGSF9 IKZF2 IKZF4 IL11 IL15 IL17RB IL17RD IL1R1 IL1RAP IL4R INA INCA1 INCENP ING4 INS-IGF2 INSIG1 IPO9 IQCJ-SCHIP1 IQGAP2 IRAK1 IRAK1BP1 IRAK3 IRF5 IRS2 ISG20 ISM1 ISM2 ITGA1 ITGA11 ITGA2B ITGA4 ITGAX ITGB7 ITIH2 ITIH4 ITPRIPL2 IVNS1ABP JADE1 JADE2 JAG2 JARID2 JCAD JMJD4 JMJD8 JPH2 KAZN KCNB1 KCNE3 KCNE4 KCNF1 KCNG3 KCNH4 KCNIP3 KCNJ12 KCNJ16 KCNJ2 KCNJ6 KCNK3 KCNK5 KCTD12 KCTD13 KCTD14 KCTD21 KDELR3 KEAP1 KHDRBS3 KHNYN KIAA0040 KIAA1958 KIF1C KIF21B KIF26A KIF2C KIF5C KIF9 KIRREL2 KLB KLC4 KLF2 KLF3 KLF7 KLHDC1 KLHDC3 KLHDC4 KLHDC8A KLHL11 KLHL13 KLHL15 KLHL18 KLHL2 KLHL24 KLHL3 KLHL4 KLHL8 KLRC2 KLRG2 KMT2B KMT2C KMT2E KPNA2 KPNA5 KRABD2 KRT15 KRT6A KRT80 KSR2 LACC1 LAMC3 LANCL1 LAPTM4A LARGE2 LBH LENG9 LEPR LGI4 LGSN LHX1 LHX6 LHX8 LIMA1 LIMCH1 LIN28B LIN7A LINGO1 LIPC LIPE LIPH LMBR1 LMLN LMNB1 LMO2 LMO4 LMX1B LNPEP LONP1 LPAR3 LPAR5 LPP LRP1 LRP3 LRR1 LRRC32 LRRC37A3 LRRC49 LRRC59 LRRK2 LRRN2 LRWD1 LSAMP LSR LYRM9 MALL MAML2 MAML3 MANBA MANEAL MANSC1 MAP2 MAP2K3 MAP3K1 MAP3K12 MAP3K14 MAP4K2 MAP6 MAPK10 MAPKAPK2 MAPRE3 MARCHF10 MARCKS MATN2 MATN3 MCAM MCAT MCF2L MCFD2 MCIDAS MCM7 MCRIP2 MCTP1 MDGA1 MDM2 MED12L MED13L MED24 MEGF8 MEGF9 MEIOC MEN1 METTL1 MFSD2A MGAT3 MIA MILR1 MIMS2 MINAR1 MINDY1 MINDY2 MKNK2 MLEC MLLT10 MLLT3 MLST8 MLX MLXIP MMAA MMP10 MMP24OS MN1 MNMIP1 MNS1 MNX1 MOB3C MOK MON1A MON1B MOSMO MPDU1 MPP1 MPRIP MPV17L MPZ MPZL2 MRC2 MRM1 MROH8 MRPL19 MRPL20 MRPL28 MRPL38 MRPL41 MRPL58 MRPS12 MRPS34 MRPS35 MRTFA MSC MSRB3 MST1 MST1R MT-ND6 MT1A MT1F MT1X MT2A MTF2 MTHFD1L MTHFD2 MTIF2 MTRF1L MTSS1 MTURN MTUS1 MTX1 MUC20 MUC3A MVB12A MVD MYCL MYEOV MYL6 MYL9 MYLK2 MYO15B MYO1F MYO9A MYOCD MYOM1 MYORG MYPN MYT1 N4BP3 NAALADL2 NAB2 NACAD NAP1L1 NAP1L5 NAPRT NBEA NBEAL2 NCALD NCEH1 NCK2 NCKAP5L NCLN NCS1 NDUFAF6 NDUFAF8 NDUFS7 NDUFV1 NEB NEBL NECTIN4 NEDD4 NEK7 NEMP1 NEU3 NEURL1B NFASC NFATC1 NFATC2 NFIB NFKB2 NFKBIB NFKBIE NGF NHLRC3 NHSL1 NIBAN1 NID2 NIPAL1 NIPAL2 NIPAL4 NKAIN1 NKAIN4 NKD2 NKPD1 NKX1-2 NLE1 NLRP1 NLRX1 NMB NMNAT2 NMRK1 NMU NOC2L NOC4L NOL12 NOP16 NOS2 NOTCH3 NOTCH4 NOVA1 NOX5 NOXA1 NPB NPL NPTX1 NPY4R NR0B1 NR1D2 NR1H4 NR2C2 NR2F2 NR4A2 NR5A2 NRAS NREP NRG4 NRIP3 NRXN3 NT5DC2 NT5M NTN5 NTRK3 NTSR1 NUDT17 NUDT19 NUP35 NXN NXPH4 NYNRIN OAF OAZ1 ODC1 OGA OGDHL OGFRL1 OLFML2A OLFML3 OLR1 OPHN1 OPLAH OPN3 ORAI3 OSGEPL1 OTUB1 OTUB2 OTUD6B OTULINL OXNAD1 P2RX5 P2RY1 P2RY2 P3H2 PABIR2 PABIR3 PACSIN3 PADI1 PAIP2 PAK1IP1 PALD1 PALLD PALM3 PAM PAN2 PANK4 PANX2 PAPPA PAQR6 PAQR8 PAQR9 PARD3 PARP10 PAX2 PBXIP1 PCBP3 PCDH10 PCDHB6 PCDHB8 PCMTD1 PCNX3 PCSK5 PCYOX1L PDCD1LG2 PDE12 PDE2A PDE3A PDE7A PDE7B PDE8B PDE9A PDGFA PDGFB PDGFD PDGFRL PDK4 PDP1 PEDS1 PEG10 PER1 PES1 PEX16 PFN4 PGAP3 PGAP6 PGBD5 PGF PGM2L1 PGRMC2 PHC1 PHC2 PHETA1 PHKA1 PHLDA2 PHLDA3 PHLDB3 PIANP PIERCE1 PIERCE2 PIF1 PIGC PIK3AP1 PIK3CD PIK3IP1 PIK3R2 PIK3R3 PIKFYVE PIM1 PIM2 PIM3 PIP5KL1 PIR PITPNM2 PKD2 PKDCC PKN3 PKP3 PLA2G6 PLAGL2 PLAT PLBD1 PLBD2 PLCE1 PLCH1 PLD6 PLEKHA8 PLEKHF1 PLEKHO2 PLIN2 PLK1 PLK3 PLLP PLPP1 PLPP3 PLPP6 PLS1 PLSCR3 PLSCR4 PLXNA2 PLXNB2 PLXNB3 PLXNC1 PM20D2 PMF1 PMF1-BGLAP PNPLA8 PNRC2 POC1B-GALNT4 PODXL POFUT3 POLA2 POLE2 POLH POLR1F POLR2D POLR2I POLR3G POP1 PORCN POU2F1 POU4F1 PPAN PPAN-P2RY11 PPARA PPARGC1A PPFIA4 PPIC PPL PPM1E PPM1H PPP1CA PPP1R14B PPP1R16A PPP1R18 PPP1R1C PPP1R21 PPP1R3B PPP2R3B PPP3CB PPP4C PRADC1 PRAF2 PRDM11 PRDM13 PRDM6 PREB PRICKLE2 PRIMA1 PRKAA2 PRKAG1 PRKCA PRKCD PRKCH PROCA1 PRODH2 PROS1 PRR11 PRR22 PRRT2 PRSS23 PRSS35 PSAT1 PSG4 PSORS1C1 PTCH1 PTDSS2 PTGES2 PTGS1 PTK2 PTK2B PTK6 PTP4A1 PTPN14 PTPN21 PTPRD PTPRH PTPRJ PTPRK PTPRN PTPRN2 PUDP PUS1 PWWP2B PXN QTMAN R3HDM2 R3HDML RAB20 RAB2B RAB31 RAB39B RAB8B RABGAP1 RABL6 RADIL RAET1G RALGAPA1 RALGPS1 RAP2A RAPGEF3 RAPGEF5 RASA2 RASAL1 RASGEF1A RASGEF1C RASGRF2 RASGRP1 RASSF2 RASSF5 RASSF6 RBFOX2 RBM20 RBM38 RBM47 RBMS3 RBP1 RBP7 RDH13 RECK RELB REPS2 REV3L RFC3 RFK RGL1 RGMA RGS16 RGS17 RGS19 RGS2 RHCG RHEBL1 RHOA RHOB RHOBTB1 RHOF RHOT2 RICTOR RILP RILPL2 RIMBP3 RIMKLA RIN1 RIPPLY3 RMI2 RMND5A RNASE4 RND3 RNF125 RNF182 RNF19A RNF212 RNF213 RNF38 RNF5 RNPEPL1 ROCK2 ROR1 RPA2 RPF2 RPP25 RPS6KA5 RPTOR RPUSD1 RPUSD2 RREB1 RRP15 RRP7A RRP9 RRS1 RSF1 RTEL1 RTKN2 RUMY2 RUMY3 RUNDC3A RUVBL2 RYR1 S100A5 SAC3D1 SACK1D SALL2 SALL4 SAMD11 SAMD14 SAMD5 SAMTOR SAPCD2 SARM1 SAT1 SAXO4 SBNO2 SCAF1 SCARA5 SCD SCEL SCG5 SCHIP1 SCML1 SCN2A SCN3B SCPEP1 SDC4 SDF2L1 SEC13 SECISBP2 SELENOO SELENOW SEMA3C SEMA3E SEMA3G SEMA7A SENP8 SERPINB6 SERPINE1 SERPINF1 SERPINH1 SERPINI1 SERTAD1 SERTAD4 SESN3 SESTD1 SFN SFRP5 SFT2D2 SGCA SGK1 SGMS2 SGPL1 SGSM1 SGSM3 SGTB SH2D2A SH2D3A SH2D5 SH3BP4 SH3BP5 SH3TC1 SHANK2 SHQ1 SHROOM1 SHROOM2 SIAE SIAH1 SIDT1 SIDT2 SIGIRR SIN3A SIRT7 SKAP2 SKIDA1 SLC10A4 SLC10A5 SLC16A12 SLC16A14 SLC16A9 SLC18B1 SLC1A4 SLC22A23 SLC22A3 SLC23A1 SLC25A10 SLC25A15 SLC25A19 SLC25A22 SLC25A32 SLC25A33 SLC25A45 SLC27A1 SLC27A5 SLC29A3 SLC29A4 SLC2A12 SLC2A3 SLC2A4RG SLC30A1 SLC30A3 SLC35G2 SLC37A3 SLC38A9 SLC39A8 SLC3A2 SLC40A1 SLC41A3 SLC44A1 SLC44A2 SLC45A1 SLC45A3 SLC46A3 SLC4A3 SLC4A5 SLC4A8 SLC52A1 SLC52A3 SLC68A1 SLC6A17 SLC6A6 SLC6A8 SLC7A5 SLC7A7 SLC7A8 SLC8B1 SLC9A2 SLC9A6 SLCO2B1 SLCO4A1 SLCO5A1 SLFN5 SLITRK5 SMAGP SMIM14 SMOC1 SMPD1 SMPDL3B SMTN SMURF1 SNAI1 SNAI2 SNAPC4 SNCA SNED1 SNN SNX10 SNX29 SNX4 SOCS4 SORCS2 SORT1 SOX4 SP140L SP4 SP6 SPACA9 SPANXB1 SPARC SPATA12 SPATA17 SPDEF SPHK1 SPOCK3 SPON2 SPRY4 SREBF1 SRGAP1 SRPK3 SRPX SRPX2 SRR SRSF9 SSC5D SSH1 SSRP1 ST3GAL3 ST6GAL2 ST6GALNAC1 STAG1 STAM STARD8 STAT5A STC1 STEAP1 STEAP1B STEAP2 STK17A STK33 STK38L STMN3 STMN4 STON1 STON1-GTF2A1L STON2 STS STX1B STXBP5 STYK1 SUFU SUN2 SUPT3H SURF2 SUSD2 SUSD4 SUV39H1 SVBP SVEP1 SWT1 SYAP1 SYCE2 SYK SYNDIG1 SYNE1 SYNE2 SYNE4 SYNGR3 SYT11 SYT12 SYT7 SYTL3 SYTL5 TADA2A TAGLN TARBP2 TARS2 TARS3 TBC1D24 TBC1D30 TBC1D5 TBC1D8 TBC1D9 TBCK TBKBP1 TBL3 TBX2 TCEA2 TCEANC TCF21 TCF4 TCF7 TCHH TCIM TCP11L2 TDRD5 TEF TENM2 TENM3 TENM4 TERT TESK2 TESMIN TET1 TEX15 TFCP2L1 TFPI2 TGFA TGFB1 TGFB1I1 TGFB2 TGFB3 TGFBI TGFBR1 TGFBR2 TGM2 THBS1 THNSL1 THSD1 THY1 TICAM1 TIMM21 TIMP2 TIPE3 TJP2 TLE4 TLR10 TM4SF19 TMC5 TMC7 TMCC3 TMED8 TMEFF2 TMEM102 TMEM115 TMEM130 TMEM135 TMEM145 TMEM150A TMEM150C TMEM151A TMEM160 TMEM169 TMEM171 TMEM178A TMEM184A TMEM185A TMEM187 TMEM201 TMEM221 TMEM225B TMEM255A TMEM26 TMEM38A TMEM38B TMEM51 TMEM54 TMEM59L TMEM70 TMEM86A TMEM87A TMEM87B TMEM8B TMEM94 TMOD2 TMOD3 TMT1B TMTC2 TNC TNFAIP2 TNFAIP3 TNFAIP6 TNFRSF13C TNFRSF1B TNFRSF9 TNFSF15 TNK1 TNNC1 TNRC6A TNS1 TNS3 TNS4 TNXB TOB1 TOX TOX2 TP53 TP53INP1 TPM1 TPP1 TPPP3 TPRA1 TRAF4 TRAF7 TRAM1 TRAP1 TRIB1 TRIB3 TRIM14 TRIM2 TRIM27 TRIM31 TRIM47 TRIM66 TRIO TRIP6 TRMT1 TRMT6 TRMT61A TRMU TRPM4 TRPM6 TRPV3 TRUB2 TSC1 TSGA13 TSHZ3 TSPAN12 TSPAN13 TSPAN2 TSPYL4 TSPYL5 TSR1 TSR2 TTBK1 TTBK2 TTC38 TTC39B TTLL12 TTYH2 TTYH3 TUBA1A TUBA1C TUBAL3 TUBB2A TUBB3 TUBB4B TUBB6 TXNIP TYK2 UBASH3B UBE2D2 UBE2S UBIAD1 UBL3 UBTD1 UBXN11 UFC1 UGCG UGT2B11 ULBP2 UNC5B UPK2 UPP1 UQCC3 USF3 USP18 USP2 USP38 USP9X UTRN VASH2 VAV1 VAV2 VCAN VCL VDR VGF VMA22 VPS18 VPS37B VPS51 VSTM2L VTN WAS WASHC3 WDR19 WDR70 WDR90 WDR97 WEE1 WIPF1 WIPF3 WIPI1 WNT10B WNT3 WNT7B WT1 WWC3 XK XKR5 XRN1 YAP1 YPEL1 YPEL2 ZBED1 ZBED3 ZBED4 ZBED8 ZBTB18 ZBTB26 ZBTB37 ZBTB4 ZBTB44 ZBTB6 ZC3H10 ZC3H6 ZC3HAV1L ZCCHC17 ZCCHC2 ZDHHC23 ZFHX3 ZFP1 ZFP57 ZFP62 ZFP82 ZFYVE21 ZFYVE26 ZFYVE9 ZMAT1 ZMYND12 ZNF101 ZNF114 ZNF117 ZNF121 ZNF155 ZNF229 ZNF239 ZNF251 ZNF267 ZNF274 ZNF296 ZNF317 ZNF331 ZNF33B ZNF362 ZNF365 ZNF367 ZNF385A ZNF395 ZNF430 ZNF485 ZNF517 ZNF529 ZNF544 ZNF573 ZNF585A ZNF585B ZNF593 ZNF596 ZNF598 ZNF608 ZNF652 ZNF71 ZNF710 ZNF714 ZNF721 ZNF76 ZNF772 ZNF786 ZNF79 ZNF827 ZNF841 ZNF883 ZSCAN30
